Paper: PMC13101171
Gene lists read by software from the paper's tables and supplementary files (Rummagene). Names were converted to human gene symbols, whatever the organism studied; row order is not kept.

Column: 12884_2026_8884_MOESM1_ESM.xlsx-Supplementary_Table_3-Unnamed_1
Genes (1097): AADACL3, AADAT, ABCA1, ABCA10, ABCA12, ABCA7, ABCB4, ABCD3, ABCG2, ABHD6, ABRACL, ACBD4, ACBD6, ACE, ACER2, ACER3, ACKR2, ACOT4, ACSF2, ACTBL2, ACTR3C, ADA, ADAM19, ADAM2, ADAM28, ADAM32, ADAM9, ADAMTSL1, ADAP1, ADARB1, ADORA1, AFAP1, AFDN, AFMID, AGA, AGAP1, AGMO, AHNAK, AHNAK2, AIF1L, AIP, AK4, AKAP12, ALDH4A1, ALDOA, ALKBH5, ALPK3, ALS2CL, ANKRD24, ANKRD37, ANKRD39, ANKS1B, ANXA4, ANXA6, AOC1, AP3S1, APBB2, APH1B, APIP, APMAP, APOL4, AQP1, ARHGAP42, ARHGAP45, ARHGEF4, ARID3A, ARL4A, ARL5B, ARLN, ARMH4, ARNT2, ARPC5, ARRDC3, ARSK, ART4, ASAH1, ASAP2, ASAP3, ASCL2, ASPHD2, ASTE1, ATG12, ATG7, ATMIN, ATP6V0A1, AVL9, B3GNT2, B3GNT7, B4GALNT2, BACH1, BAD, BASP1, BCAR3, BCAT2, BCKDHB, BCL2L11, BCL3, BCL6, BDNF, BHLHE40, BHLHE41, BLOC1S4, BMPR2, BNIP3L, BNIPL, BRWD3, BTBD3, BTD, BTG2, BTNL9, C10orf90, C12orf75, C16orf46, C3orf52, C5, C5orf46, C8orf58, C9, CA4, CALHM4, CALM1, CAMK2N1, CAPG, CARD16, CARHSP1, CASP5, CAST, CBL, CCDC127, CCK, CCL28, CCP110, CCR7, CCSAP, CD22, CD276, CD63, CD9, CDC42EP3, CDC42SE2, CDK19, CDKN1B, CDO1, CEACAM19, CEBPA, CEBPB, CEBPD, CEBPG, CERCAM, CERS4, CFAP263, CFAP44, CFAP58, CGN, CHD2, CHKA, CHRM5, CIMAP1B, CIMAP3, CITED2, CLC, CLCN5, CLDN10, CLDN19, CLDN4, CLDN9, CLEC4D, CLIC3, CLIP2, CLNK, CNNM4, CNOT8, COL17A1, COL27A1, CORO1C, CORO2A, COTL1, CP, CPA4, CPLANE1, CPOX, CRABP2, CRH, CRIP2, CRISPLD2, CRKL, CRLF3, CSF2RB, CSNK2A2, CST6, CTLA4, CX3CR1, CXCR6, CXXC1, CXorf58, CYB561, CYB5R1, CYB5R2, CYP11A1, CYP26A1, CYP2J2, CYP4V2, CYREN, DAB2IP, DARS1, DAW1, DCP2, DDIT4, DDIT4L, DDR1, DEGS1, DENND2A, DEPDC7, DERL3, DESI2, DGKK, DGKZ, DIO2, DLG2, DLX5, DNAH11, DNAJB2, DNAJC1, DNAJC7, DNASE2, DOCK5, DOCK8, DONSON, DPP7, DPRX, DSN1, DSP, DUSP1, DUSP5, DYNC2I1, DYNLL1, DYRK3, EAF1, EBI3, EDEM2, EDNRB, EEPD1, EFHC2, EFHD1, EFHD2, EFNA1, EFNB1, EGFR, EGLN1, EGLN3, EID1, EID3, EIF4B, EIF4H, ELF3, ELF4, ELK1, ELL, ELL2, ELMO3, ENG, ENKUR, ENO2, EPHA1, EPHB3, EPS8L1, EPS8L2, ERGIC1, ERLIN1, ERO1A, ERP27, ERP29, ERP44, ERRFI1, ERVH48-1, ESRP1, EXTL3, EZR, F2RL1, F8, FABP7, FAM107B, FAM110A, FAM120A, FAM120AOS, FAM124B, FAM13C, FAM168B, FAM174B, FAM184A, FAM20B, FAM43A, FAM78A, FANK1, FAT2, FBLIM1, FBXO22, FGD6, FGF9, FGFR1, FHIP1A, FHL2, FKBP2, FKBP8, FLACC1, FLNB, FLT1, FLVCR2, FMN1, FN1, FNBP4, FOSL2, FOXJ2, FOXJ3, FRMD4A, FSTL3, FZD10, GABARAPL1, GABRE, GADD45A, GALE, GALK1, GALM, GALNT18, GALNT2, GALNT3, GALNT6, GALNT7, GAN, GAP43, GAPDH, GARRE1, GASK1A, GATA3, GBA1, GCLM, GCNT1, GDAP1, GDF15, GDPD3, GFOD2, GLA, GLIPR1, GLIS3, GLUL, GNG4, GP6, GPCPD1, GPER1, GPR146, GPR155, GPR157, GPR17, GPR32, GPRC5A, GPT2, GPX3, GRAMD1B, GREB1L, GREM2, GRHL1, GRHL3, GRIK2, GRK3, GRPEL2, GSDMB, GSE1, GSN, GSTA3, GSTA5, GSTK1, GSTZ1, GUCA2A, GYS1, H1-0, H1-6, H2BC26, HACD2, HACL2, HCAR1, HCAR2, HCAR3, HECA, HERPUD1, HEXB, HEXIM1, HEY1, HFE, HIC2, HILPDA, HK1, HK2, HMGB3, HMGN3, HMOX1, HPCAL1, HPS3, HS6ST1, HSD11B2, HSD17B14, HSPA2, HSPG2, HTRA1, HTRA4, IBSP, ICA1, ID1, IDS, IER2, IER3, IFT25, IGFBP3, IGSF3, IGSF8, IL18BP, IL1R2, IL1RAP, IL2RB, IL7, IMMP1L, INHA, INHBA, INPP5B, INSIG1, INSR, IPMK, IPPK, IRF2BP2, IRF2BPL, ISM1, ISM2, ITGA5, ITGB6, ITPR3, ITPRID2, ITPRIP, JPH1, JPH2, JPT1, JPT2, JUNB, JUP, KCNAB1, KCNJ15, KCNJ16, KCNK1, KCTD11, KCTD3, KCTD4, KCTD9, KDELR3, KDM3A, KEL, KHDRBS3, KIAA0319, KIAA0753, KIAA0825, KIAA1217, KIF17, KIF2A, KIT, KLF11, KLF3, KLF4, KLHL21, KLHL31, KLRD1, KMT2E, KRT15, KRT17, KRT19, KRT7, KYAT1, L1CAM, LACTB, LAIR2, LAMA5, LAMC2, LAYN, LBH, LCP1, LDAF1, LDHA, LEP, LEPROTL1, LETM2, LGALS13, LGALS14, LGALS3, LGALS3BP, LGALS8, LHX2, LIMA1, LIMCH1, LIMD1, LIMS1, LIN37, LIN54, LMAN2L, LONRF1, LONRF2, LOX, LRIG3, LRP2BP, LRRC1, LRRC32, LRRC4, LRRC63, LRRC8A, LTBP1, LTF, LY6D, LYN, LYPD3, MACC1, MACIR, MAFF, MAML2, MAN1C1, MAP1LC3C, MAP2, MAP2K5, MAP3K8, MAP3K9, MAPK13, MAPK8, MAST4, MB21D2, MBD1, MBD2, MCAM, MED12L, MED13L, MEP1A, MGAT1, MGAT3, MGAT5, MICAL2, MICAL3, MID1, MIDN, MIF, MIIP, MIMS1, MLPH, MLX, MMD, MMP14, MOB3A, MORC4, MORF4L2, MROH1, MRPS21, MRPS30, MS4A4A, MSRB1, MT1F, MT1H, MT1X, MTFP1, MTHFD1L, MTMR4, MTMR6, MTMR8, MTSS2, MTUS1, MUC1, MXD1, MXI1, MXRA7, MYO1A, MYO7B, MYOF, MYOZ1, NAALADL2, NABP1, NANS, NARF, NAT2, NAV2, NCCRP1, NCOR2, NCR3LG1, NDRG1, NEBL, NECTIN4, NEDD9, NEGR1, NEK11, NEK6, NEURL1, NFE2L2, NFIL3, NFKBIA, NGLY1, NHERF2, NIM1K, NLRP2, NLRP7, NMUR2, NNAT, NOCT, NOD2, NOG, NOTUM, NPEPPS, NPNT, NPR3, NR1D2, NR2C1, NRIP1, NSMAF, NT5E, NTF3, NTF4, NTRK2, NUAK1, NUAK2, NUFIP2, OBSL1, OCEL1, OCRL, ODAPH, OPRK1, OR2B6, OR51B2, OR51B4, OR7D2, OSBPL11, OSMR, OTUB2, OVCH2, OVGP1, OXGR1, OXSR1, P2RY2, P3H2, P4HA1, P4HA2, PACRGL, PADI1, PAM, PAPPA2, PARD3, PARD6B, PARL, PATJ, PAWR, PCLO, PCP4, PCP4L1, PCSK6, PCYOX1, PDCD1LG2, PDCD4, PDE4D, PDE7B, PDIA5, PDK1, PDLIM2, PDLIM4, PDP1, PEA15, PERP, PFKFB3, PFKFB4, PFKL, PFKP, PGBD2, PGK1, PGRMC1, PHACTR2, PHF10, PHF21A, PHKA2, PHTF2, PHYHIP, PIK3AP1, PIK3CB, PIK3R1, PIM2, PIP4K2A, PIP5KL1, PIPOX, PISD, PJA1, PKD1L2, PKD2, PKM, PKNOX1, PKP2, PLA2G10, PLA2G2F, PLA2G7, PLAAT2, PLAAT3, PLAAT4, PLAC1, PLAC8, PLBD1, PLCH1, PLEC, PLEKHA1, PLEKHA2, PLEKHA6, PLIN2, PLK2, PLOD1, PLOD2, PLPP3, PLPP5, PLPPR4, PMEL, PMEPA1, PNCK, PODXL, POFUT4, POLN, POLR2H, PORCN, POSTN, POU6F2, PPFIBP2, PPL, PPP1R12C, PPP1R15A, PPP1R16B, PPP1R1C, PPP1R36, PPP1R3B, PPP1R3C, PPP2R2C, PPP2R5A, PPP3R1, PPP4R3C, PPP4R4, PPT1, PRDX6, PREP, PREX1, PRG2, PRKAA2, PRKAB2, PRKCH, PRKD3, PROCR, PRRG1, PRRG4, PRSS22, PSEN2, PSMC5, PTBP3, PTGES, PTGIS, PTHLH, PTK2B, PTPN12, PTPRR, PTPRS, PTPRU, PTTG1IP, PVR, PXN, PYCR1, QPCT, RAB11FIP1, RAB17, RAB25, RAB33B, RAB39A, RAB3D, RAB8B, RABAC1, RAC1, RAD51B, RALYL, RANBP10, RANBP2, RARRES1, RASEF, RASGRF1, RASGRF2, RASL11B, RASSF7, RASSF8, RBM22, RBM3, RCAN1, RDH13, REEP1, REEP4, REPS2, RFK, RFPL4B, RGS16, RGS4, RHBDD2, RHOB, RHOF, RHOU, RHOV, RIMKLA, RIOK1, RNF14, RNF145, RNF150, RNF169, RNF180, RNF185, RNF19A, RNF24, RPS6KA5, RRAD, RRAGC, RRS1, RUSC2, S100A3, S100A6, S100A7, SACK1B, SAMTOR, SASH1, SAV1, SCARB1, SCD, SCN11A, SDC3, SDC4, SDF2L1, SDHA, SDSL, SEC22C, SEC23A, SELE, SEMA3D, SEMA4C, SEMA5A, SEMA6A, SEMA7A, SERPINA3, SERPINB9, SERPIND1, SERPINE1, SERPINE2, SERPING1, SERPINI1, SERTAD2, SERTAD4, SESTD1, SFR1, SFRP1, SFXN3, SGPP2, SH2D3A, SH3BP2, SH3BP4, SH3BP5, SH3PXD2A, SH3PXD2B, SH3RF1, SH3TC2, SHANK2, SHC3, SIAE, SIGLEC6, SIPA1L1, SLAMF1, SLC10A1, SLC11A1, SLC11A2, SLC12A8, SLC16A1, SLC16A3, SLC16A4, SLC17A5, SLC18B1, SLC19A3, SLC1A1, SLC1A6, SLC25A15, SLC25A19, SLC25A27, SLC25A30, SLC25A35, SLC27A4, SLC28A1, SLC2A1, SLC2A10, SLC2A12, SLC2A14, SLC2A3, SLC2A5, SLC30A10, SLC31A2, SLC35A2, SLC35F2, SLC38A3, SLC44A3, SLC4A7, SLC60A1, SLC60A2, SLC6A6, SLC6A8, SLC7A4, SLC9C2, SLCO2A1, SLCO2B1, SLCO4A1, SLN, SMAD3, SMARCA1, SMIM43, SNAPC1, SNX27, SNX33, SNX9, SOCS2, SOCS6, SOD1, SOX6, SOX7, SPAG4, SPATA22, SPATA6L, SPATA9, SPEF2, SPIN4, SPINK1, SPON2, SPRY3, SPTLC3, SRD5A1, SRPK2, SRPX2, SRSF5, SRSF6, SRXN1, SSR1, ST8SIA6, STAB2, STC2, STK11IP, STK24, STON2, STS, STX1A, STX3, STYK1, SUV39H1, SWAP70, SYDE1, SYN3, SYNE1, SYNJ2, SYNPO2L, TAC3, TACC1, TACC2, TACR3, TAF3, TAF9B, TAFA2, TANGO6, TAS2R60, TBC1D2, TBC1D22A, TBC1D30, TCEA3, TCEAL1, TCEAL4, TCF7L2, TCL1B, TDRKH, TEAD1, TECR, TES, TESK2, TET3, TFAP2A, TFAP2B, TGM1, THRB, TIMP3, TIPE1, TLCD1, TLE6, TMC1, TMCC3, TMEM106C, TMEM138, TMEM141, TMEM14A, TMEM178A, TMEM184A, TMEM236, TMEM31, TMEM38B, TMEM45A, TMEM81, TMEM91, TNFAIP2, TNFAIP8, TNFRSF10B, TNFRSF10D, TNFSF10, TNIP2, TNR, TPBG, TPD52L1, TPI1, TPM1, TRAF3IP2, TRAM1L1, TREM1, TRIM14, TRIM24, TRIP10, TSC22D1, TSC22D2, TSPYL2, TTPAL, TUBA4A, TUBB2A, TUBB6, TULP4, TUSC1, TVP23A, TXNRD1, UBASH3B, UBE2Q2, UBE2U, UBL3, UGCG, UGDH, UGP2, UNC5CL, UPK1B, USP18, USP46, VASN, VAT1, VAV3, VDR, VEGFA, VEGFC, VIT, VMA22, VTCN1, VWCE, WBP1L, WDR91, WDSUB1, WFS1, WWC3, WWTR1, XBP1, XCR1, YIPF2, YOD1, YTHDC2, ZBTB2, ZBTB4, ZC2HC1A, ZC3H12A, ZCCHC2, ZDHHC9, ZFAND5, ZFP62, ZMAT1, ZMYND8, ZNF101, ZNF114, ZNF132, ZNF135, ZNF157, ZNF175, ZNF214, ZNF215, ZNF331, ZNF395, ZNF432, ZNF442, ZNF470, ZNF554, ZNF555, ZNF583, ZNF596, ZNF605, ZNF611, ZNF614, ZNF662, ZNF703, ZNF704, ZNF841, ZNF844, ZNF860, ZSWIM5
